Gene lists read by software from the paper's tables and supplementary files (Rummagene). Names were converted to human gene symbols, whatever the organism studied; row order is not kept.

Genes (5): GAPDH, RUNX2, SPP1, BGLAP, KDR
Column: mmc1.docx-0-Gene
Caption: Multimedia component 1

Paper: PMC7970223
